Paper: PMC9977157
Source: Rummagene, which extracts columns of genes from supplementary tables. Genes are given as human symbols even where the study used another organism, and not in the table's order.

Column: supp_gr.277075.122_Supplemental_Experiments.xlsx-Summary-Unnamed_0
Caption: Supplemental Material
Genes (20): CYP2A6, CYP4F2, CYP2J2, CYP2C8, CYP2A13, CYP1A1, SLCO1B1, CYP2D6, CYP1A2, CYP3A7, CYP3A5, CYP3A43, TPMT, DPYD, CYP3A4, CYP2F1, CYP2C9, CYP2S1, CYP2B6, CYP2C19

Column: supp_gr.277075.122_Supplemental_Experiments.xlsx-Short_Reads-Unnamed_1; 61.pdf-2-Gene; 61.pdf-3-Gene
Caption: Supplemental Material
Genes (19): CYP2C19, CYP2A6, CYP2C8, CYP2D6, CYP3A4, CYP3A5, CYP2S1, CYP3A43, CYP1A2, CYP3A7, CYP2J2, CYP1A1, CYP2B6, CYP4F2, SLCO1B1, DPYD, CYP2C9, CYP2A13, TPMT

Column: supp_gr.277075.122_Supplemental_Experiments.xlsx-PacBio-Gene; 61.pdf-5-Unnamed_0
Caption: Supplemental Material
Genes (13): CYP3A5, CYP2C19, SLCO1B1, DPYD, CYP3A4, CYP2D6, CYP4F2, CYP1A2, NUDT15, CYP2C8, TPMT, CYP2C9, CYP2B6

Column: 61.pdf-5-Unnamed_5
Genes (12): CYP4F2, CYP1A2, CYP3A4, CYP3A5, SLCO1B1, CYP2C9, CYP2D6, CYP2C19, DPYD, CYP2B6, CYP2C8, TPMT

Column: supp_gr.277075.122_Supplemental_Notes.pdf-0-CYP2D6
Caption: Supplemental Material
Genes (13): CYP2J2, CYP3A7, CYP2A6, CYP2S1, CYP2B6, CYP2A13, CYP2C19, CYP3A5, CYP2C9, CYP2C8, CYP1A2, CYP3A4, CYP1A1

Column: supp_gr.277075.122_Supplemental_Notes.pdf-0-Unnamed_0
Caption: Supplemental Material
Genes (11): CYP3A5, CYP3A4, CYP2B6, CYP2D6, DPYD, CYP2C8, CYP4F2, CYP2C19, CYP1A2, NUDT15, CYP2C9
